Paper: PMC5216978
Gene lists read by software from the paper's tables and supplementary files (Rummagene). Names were converted to human gene symbols, whatever the organism studied; row order is not kept.

Column: oncotarget-07-47777-s002.xls-Foglio1-Symbol
Caption: expressed genes in the comparison between TNF-α and untreated control allowed the generation of **Supplementary Table S1**
Genes (637): IL20RA, NCOA7, CCNE2, NPAS2, ARHGAP25, ZNF793, ARHGAP31, TMEM158, IFT38, EFHD2, HLTF, FBXO3, ADPRS, PLIN2, IL1R2, WWC1, NUAK2, OLR1, TYMP, XAF1, SKIDA1, C1orf74, ARHGEF2, DST, SELENOP, ALDH3A1, DNAJB6, IGIP, TMEM107, PLA2G3, SPAG7, THUMPD2, ANO1, FBXL12, FKBP5, PHF11, FERMT1, ANKRD22, BCL3, TOB2, FOS, KLHL3, RAB24, NTN4, CASP2, ADH7, MMP28, EML2, TP53AIP1, GALT, CYBRD1, MYLIP, SAMD4A, RGS2, TNFAIP3, MYCN, DLGAP5, ASAP3, TMEM237, UBE2C, DEPP1, EGR1, INVS, PANK1, ZSCAN31, WDR12, ANKRD35, CNOT2, ABCC3, IFNAR2, CCL27, APOBEC3B, BTG3, PAOX, ZNF362, RADX, SH2B3, CASP7, MCM10, CHST15, NECAP2, S100A2, TENT5B, CBR1, IFIT3, XDH, PLAUR, EFS, MRGPRX3, IRS1, NR2F2, CES2, NFKBIE, SPRR2E, CHST8, IFI27, EPHX3, DUSP10, SKP2, RSAD2, ASB3, CILK1, IL7R, CEP152, SPAG9, TMEM171, SLC2A1, HERC6, DEPDC1B, HCAR2, RAET1L, SCNN1D, PAXBP1, ATM, CCL20, DIPK1A, RELB, FBXL6, IFI16, RIGI, TM4SF1, TMEM204, DAAM1, BAMBI, NOCT, RFX5, GSTA4, MIPEP, STAT2, PLPP3, CXCL5, SEMA4B, KLHL5, CXCL1, PRMT2IP, TCFL5, C1QTNF1, KIF3C, DNTTIP1, KITLG, SLC27A3, TNIP1, ABCB6, CRISPLD2, CXCL8, EMP3, SLC16A5, CCN2, FOXN3, TPST1, LMO4, ALOX15B, IL1B, POGLUT2, SPATA7, NOD2, TMEM117, PSME2, GABARAPL1, SMAD3, PLSCR1, DSN1, RAB43, MTSS1, ZNF296, SPRR2F, STEAP4, S100A8, SLC2A11, MMP10, CSRNP2, IL11RA, PLAC8, XBP1, GADD45A, UPK3BL1, IGFBP5, MED12, PARP14, GDPD5, SHISA2, SERPINA3, PCK2, LZTS1, UCHL5, KIAA0040, BIRC3, LACTB, PRIM2, PCNX4, ABHD10, SERPINB8, PSMB9, CHP2, EPHA4, MEIS2, PLAU, DTD2, SREBF1, BPGM, EVA1A, TGFA, ISOC1, NEBL, RGCC, SLC25A42, CCL5, ALDH7A1, OTUD1, ATP23, IFNGR1, CXCL16, IL1RN, DCUN1D3, STAT5A, C21orf91, DERL2, MSMO1, ID1, MND1, NREP, ISG15, CCL2, ELOVL1, TXN2, ADARB1, ECI2, ETV5, RFC5, CLIC4, ATG101, LAYN, AADACL2, BIRC2, CHKA, SKA2, PTHLH, JAG1, F2R, ATG14, TNIP2, MAP2K3, DHX58, SOX4, PSIP1, TNF, ATP1B3, DHRS3, LHFPL6, RIPOR1, ADAM19, P3H2, ISG20, ADAM8, ABAT, NEDD4L, IL20RB, NFKBIB, SAA1, PEDS1, TMEM132A, LMO2, CTSZ, IRF7, MYH9, PSMB10, AKR1B10, SACK1D, BID, DIMT1, SLC37A1, HSD17B2, TNFSF10, ACKR3, MN1, VASN, ITGAV, IL32, ELF4, CKB, TYMS, SPTLC3, CNTRL, ALDH3A2, RFC4, HLA-B, MPZL2, DAPP1, STING1, VAV3, ADD3, RAB11FIP5, PLEKHF1, MGLL, TTC8, SLC9A2, P4HA2, SCD5, PRIM1, NDRG4, MOGAT2, GOLGA7B, LTB, NEIL3, LCN2, DUSP6, CYB5R2, FEZ1, SERTAD4, HNRNPA3, LAMA3, ELL3, SPRR2A, IL24, HILPDA, RAC2, PLEK2, SLC47A2, TULP4, SLU7, BCL11B, TRIM21, NFKB2, ZNF774, BACC1, ANKLE2, PMP22, CDCA7, DEGS1, IFIH1, PRDM1, NAV3, KDSR, GSR, ZP3, SOCS1, UBR5, KMO, ANXA2, PIK3CD, ASCL2, MAL2, TXNRD1, SLC5A1, SDC4, AKR1C2, YTHDC1, TGFBI, CSF2, SESN3, CYP2S1, S100A7, DTL, AKR1C4, DNAJB4, ELP2, TNNI2, GNA15, KCNS3, SMYD4, BTG1, TRERF1, PIR, SOX6, ZFP36L1, NFKBIA, HERPUD1, NDUFB6, HOXA5, SPRR2B, FAM117B, LAMB3, SDR16C5, PHIP, SASH1, OVOL1, FAM107B, SDCBP2, EHD1, SELENOS, APCDD1, ID3, HOXA9, DLST, PRSS23, TMEM141, RIPK4, NIPAL4, ZBED1, PLA2G4A, UBE2L6, FGD6, CD83, AEN, SOX9, SYBU, UHRF1, PALMD, SLC2A12, IL36RN, MCM3, TNFRSF10B, ANTXR2, RIPK2, TIMM21, ODC1, ACSF2, PPP4R4, FLNB, KRT1, BNIPL, MARCKSL1, MREG, TMEM40, CYSTM1, CDIN1, MALL, TAP1, NDRG3, TGFBR3, HNRNPUL1, RHCG, STARD13, PTGS1, FZD2, SESN1, SYNC, CANT1, CEBPD, FYN, RHPN2, HOXA10, BCL11A, E2F2, RTN4, IRAK2, SLC8B1, CPVL, CTSC, VEZT, ATOSA, GPNMB, TNFAIP2, EFNA1, OAS3, PIEZO1, PI3, STK16, CD47, B3GALT1, RCN2, EFCAB7, TGM1, NSG1, SGPP2, FBXW11, TRIM22, RGS20, NCF2, FAU, HCAR3, NFKBIZ, MNS1, FBXO5, OLFML2A, VEGFC, CXCL14, PIK3C2B, SHFL, ETS1, WFDC2, RAB7B, PSMB8, KRT34, SLC25A22, HTRA1, TXNIP, WLS, CLDN1, RAD51C, STOML1, IGFL1, RAD23B, ADAP2, OSGEPL1, SQSTM1, CDCA7L, EHD4, HES5, KLHL21, NAV2, ZC3H14, BGN, SMPDL3A, ZNF681, PPP1R3C, CA2, SP3, KREMEN2, KANK4, RETREG1, SPRR2D, ARID5B, S1PR3, CAPNS2, TCEA3, GPSM2, OAS1, CYP27B1, VHL, TNFRSF6B, STARD5, TNC, CXCL10, RPAP3, PTGS2, TSC22D3, IFNGR2, CST6, IRF6, CITED2, TCEA1, HSDL2, MT2A, PARP12, MRPL3, IKBKE, JMJD4, AFAP1, HLA-F, SNAI2, PHLDA2, ARL4A, ULBP2, VIPR1, S100A9, GLIPR2, DGUOK, PLK1, IL4R, SLC39A14, LFNG, EVC, CYTH1, TRAF3, SQOR, MT1A, RNF19B, FAM177A1, PDLIM4, LDAF1, FOXQ1, LAMC2, AKR1C3, UPP1, LCE3D, FAM20C, ZC3H7B, KYNU, DTX2, ITGA5, RHOG, CRB3, HIVEP1, DRAM1, SOD2, ATF3, CFB, CALD1, FLT3LG, ZNF697, SPINK6, MMP9, CBS, DUSP5, GPHRB, NAGK, COXFA4L3, PPIF, PANX1, SLC2A6, PDCD5, YEATS4, SNAPC1, TLR6, SPRR2G, ISL1, SERPINB1, OIP5, NGF, MAF, JUN, ENOSF1, PKIA, CSRP2, PARD6G, RAPGEFL1, THEM6, MMP3, NOPCHAP1, ABLIM1, HACD2, TRAF2, CDC42, DENND2B, TRIM47, CDCP1, MUC1, IL23A, HAS3, PPT1, C5orf34, FANCE, SDCBP, SLC7A8, TJP2, HES1, CALM1, IL36G, GJA1, CDK5R1, CDC7, C6orf141, SERPINB2, KIF13B, RIPK3, CCDC34, TRAF1, SLF1, UNG, SFXN1, PCDH7, ALDH3B2, AMACR, JAG2, IL1A, SLC44A4

Column: oncotarget-07-47777-s005.xls-Foglio1-Symbol
Caption: Table S3, or a selected fraction of 545 highly significant differentially expressed transcripts (p<0.001, **Supplementary Table S4**)
Genes (462): PHLDA1, DKC1, PHLDA2, NEDD9, TFPI, TSC22D3, IGFBP3, CSF2, IFI44L, ASCL2, ABHD11, IGFL1, C21orf91, IFI27, SLCO3A1, PLEK2, STAT2, APOBEC3B, MTHFD2, ACAT2, SLC43A3, FGFBP1, BRIX1, ARHGAP25, RIPOR3, EFCAB7, CYP27B1, ARID5B, NEURL3, SYNJ2, SHISAL1, UGT2B7, PTTG1, TGM2, ATG16L1, HNRNPD, GJB6, GPN1, DAPL1, SLC16A3, CSNK2A2, OAS1, HMGB3, IFFO1, DUSP5, EFNA1, NAV3, MALL, RMI2, PRMT5, RIPK2, ENTR1, PCMTD1, PDSS1, DDX60, CXCL10, IL1A, TIMP2, AJAP1, TRIB3, FOXO4, ID3, GNA15, OSER1, FERMT1, MYC, HERPUD1, XDH, STING1, RNF44, DDX21, BORCS7, DST, CDK5R1, VEGFC, MXD1, GABARAPL1, TMEM107, LYAR, SYPL1, DUSP1, KIAA0040, WDR77, FASTKD2, XAF1, PIGP, PRPF3, TLR6, APOLD1, SLC6A9, IMP4, SEH1L, HERC5, ME2, HPCAL1, CYP1A2, TOR1AIP1, HACD2, ZSCAN31, AKR1C4, TXNIP, SPATA7, F3, ATXN3, THBS2, LOXL4, NAV1, ULK1, SMPDL3A, PIK3IP1, CRIPT, RNASE4, SH2D3C, SPRR2A, ADORA2B, STAT1, WFDC2, IFIT2, SELENOP, EPSTI1, CAPRIN2, NCOA7, HSPA8, TNFSF10, DEPDC7, ST3GAL5, CISD1, SAMD9L, ANKRD22, HAS3, SOX4, METTL1, XBP1, BEX1, PLEKHG3, SEC23IP, GBP2, MAT2A, RPUSD2, CCNDBP1, DCBLD2, HBP1, SLC2A12, HK2, CHD7, MAF, UGT1A6, SPACA6, NAV2, ACKR3, SPRR2E, NRP1, URB2, CYP1B1, CXCL8, KCNS1, MRPL3, IL4R, TMEM97, NOA1, DDX10, EGR1, AHCTF1, NUAK2, MT1A, ANG, PPRC1, PI3, LAMP2, H1-0, QTRT2, RPF2, PCK2, SNRNP40, UBL4A, RRP12, SOD2, RETREG1, PTK6, EIF3B, TUBA1C, CD276, NXT1, SLC5A6, ERBB3, PRRX2, ZNF436, RAC2, MARS2, ISCA1, CTSV, DUSP6, LETM1, CCT2, JAG1, TNFAIP8, ADCY3, BCL11B, NUPR1, MAP1LC3B, CSTF2, SCPEP1, PDLIM1, STAMBPL1, HABP4, VASN, SPC24, TPST1, SPECC1, RHPN2, IL1R2, SFXN4, POP1, ITGA5, ATF3, PPIL1, SHISA2, MGLL, ETS2, PLEKHG6, GLIPR2, ECE2, HS3ST2, CA2, GCLC, ERRFI1, PLPP1, STARD5, FSCN1, SLU7, MMP10, STK16, DLX3, IL20RB, PUS1, CCDC86, UCK2, ZP3, LTB, GALNT5, DNAJB9, ANXA2, RAI14, PLA2G7, SPRR2F, PUM3, LETMD1, MX2, PTHLH, NIP7, IL24, HSPB3, HERC6, ALDH3A1, CCND2, IRF7, SQSTM1, GMPS, HSP90AA1, AKR1C3, IL11RA, IFIT3, TMEM158, CCND1, SPRR2D, UPP1, TIMM23, RTP4, NTN4, SLC22A23, INTS13, AKR1C2, PIGW, PTPN12, ANO1, BCL3, SLC5A1, KYNU, EHD4, PNO1, H2AC6, RAB9A, LRP8, CCNE1, DYNLRB2, PDGFRL, DCAF7, SERPINB4, FILIP1L, BYSL, CYP1A1, CSAD, DNER, PAK6, BCL11A, ZNF589, LUM, ABCC3, INPP4B, BCL6, HSPD1, AEN, GPATCH4, SESN1, MMP9, STARD13, PIR, CRELD1, CROT, CTPS1, LPAR6, VAV3, ATL1, MOXD1, MMP7, GNL3, THUMPD3, VSNL1, OLFML2A, IFIT1, PAMR1, OSBP2, SP110, ZMYND19, NOLC1, RRS1, SH2B3, FXYD3, AIMP2, FAABTP, DCN, RPAIN, SPRY4, WDR74, IFI35, SMIM14, NME1, CLTRN, TCP11L1, UBE2L6, KMO, IFIH1, ARL14, MAP3K8, IL36G, ANTXR2, SERPINB2, TMX2, S100A9, DHRS3, ETV5, DHRS9, SLC46A3, SLC2A11, YARS1, ACOT9, ADARB1, MRPL17, ATOSA, ABI3BP, MANF, WFDC5, SET, LAP3, SKIDA1, NCF2, CDV3, NBEAL2, TGFA, DHX29, WDR43, SLC20A1, ZNF697, BZW2, EFS, OTUD1, AOPEP, HOPX, PPAT, ELF3, LYPD6B, OGFOD1, LDHA, NOP2, IL27RA, C1orf116, TOMM34, IFITM1, TTC4, FABP5, RAN, ADHFE1, CXXC5, CDKN1C, CALCOCO1, SERPINB1, SLC47A2, TESK2, FLNB, ID2, SLC7A2, PLAC8, BOP1, CDKN2B, LTV1, DCTPP1, MSRB1, EIF2B2, CALM1, FBXO32, PAICS, STEAP1, NRG1, OASL, OPN3, NOP16, WDR12, ASAP3, GJB2, RGMB, CDC25A, BTG1, NCOA3, TNFAIP6, PLIN2, GADD45A, CMTM7, WIPI1, RGMA, TGFBR2, CLK3, SLC7A7, ATIC, E2F4, EGFL6, IL1RN, CCL2, PLA2G3, EPN3, MATN2, POLR3K, CYBRD1, LARP1, SMAGP, TRIB1, MANBA, UTP11, EFHD2, KCNH3, SACK1C, IRS2, ABCE1, DRAM1, AP4E1, POLR3G, CTSK, RSAD2, HES2, GTPBP4, C1S, HBEGF, ADM

Column: oncotarget-07-47777-s004.xls-Foglio1-Symbol
Caption: gave rise to a much more articulate picture, with 2,947 differentially expressed transcripts (p<0.005, **Supplementary Table S3**)
Genes (2192): PKP2, RRP15, THBS3, SYF2, HAPLN3, BTG3, SIX5, ADARB1, PTK6, CTPS1, DRAM1, RUNX2, PABPN1, RAB38, TBL1X, MTAP, NBPF10, GATAD2A, SPOUT1, TLR1, HSPA4, PIM3, NAIF1, OSBP2, ZBTB3, NUP160, ZDHHC1, SRXN1, KIFC1, KLHDC2, CDCA7, KLHDC8B, PLEKHG3, OPTN, RARRES1, TOMM34, SHISA2, JPT1, NBL1, H2BC21, OXR1, H2AC20, PIK3C2B, TRIB3, ABI3BP, ZNF598, SFXN4, FTH1, FTSJ3, SLC35F2, MRPS2, BCS1L, HOXA5, WDR45, AP4E1, CCNH, NIBAN2, STMN3, SPECC1L, AJAP1, UBR2, NSUN2, ALCAM, THUMPD3, CNTRL, TSC22D1, SLC15A4, LAMC2, MTMR12, RBM23, IFI16, CAP1, TMEM185B, DHRS13, CBLB, GADD45A, DNAJB6, TAGLN3, N4BP1, CSTA, PSMB8, ST6GALNAC5, SERINC3, ZFP64, TIA1, DTX2, TRAFD1, MROH6, HIBADH, NIFK, XPO5, IFITM1, MAP4K4, NCLN, EHD4, SERPINB1, DDX3X, PTPN12, KCTD14, KRT24, SP1, BAMBI, PLEK2, SMS, RPL3L, LUC7L, NYNRIN, MTERF3, C19orf25, P4HTM, CUL4B, VGLL4, BGN, COL5A2, SOCS2, ALKBH2, CHURC1, UTP18, CHP2, ANKRD40, RNF44, FOXO4, RRP36, IFI27, DNAJB11, DDX10, RWDD3, DHX33, MTHFD1L, TLCD5, NCF2, PIGF, PPAN-P2RY11, RSF1, NFIB, IFFO1, BKGD, TIMP1, MAPK13, PHC2, ABTB3, GABPB1, CBX7, ZDHHC6, ZMYND19, SGPP2, YPEL2, EML1, CLN3, CALM1, LOXL4, RRP12, SPHK1, WDR5, BRIX1, AGPAT2, SLC25A23, HERC6, PRSS22, CRELD1, CENPU, IFI44, UBL3, HEATR1, IFT38, ZBED1, PHLDA1, DCAF4, MACF1, C5orf46, CCDC77, SBK1, ACTN1, ORAI3, DHCR7, PUS10, MYO1E, TTC39B, SLC2A12, SLC5A6, TOR1AIP2, HARS1, TRAPPC4, ADCY9, MMP1, CNOT9, TIMM10, MIX23, CDKN1B, TMBIM1, OXTR, BEX2, MED27, STIP1, YIPF1, MEIS2, USB1, KCMF1, TPI1, LCMT2, DNMT1, ITGAV, TMEM138, ABCB6, SLC71A2, FXYD3, CCDC9B, SLC22A23, GBP1, SFT2D1, HLA-G, CYTH1, IL20RB, ZBTB9, MAF, SCARB2, RAB11FIP5, SPAG16, CDKN2B, STXBP3, CYP2E1, WDR54, GCLC, NDUFAF2, XRN1, AIMP2, MTCP1, C4orf33, GBP2, MAPKAP1, YPEL5, C8orf33, NUDT14, POLE3, DST, GPATCH4, JMJD4, P4HA2, CFAP251, RUVBL1, C12orf43, KRT18, SPRR2D, SP100, RPTN, KAT2A, TNFSF12, PLIN2, MYC, SPSB3, HSPH1, SAPCD2, PERP, SLC6A9, CYP2J2, ALDH3A2, CHODL, BIK, TRIB1, EEF2KMT, GRB7, CCDC15, SPATA7, CAPN12, PUS1, BEND3, ABCC5, NTN4, MRPL21, ACER3, CROT, RAD51C, ASPRV1, TRAP1, ZNF335, LGTN, ATG16L1, RIPK2, GTF2F2, HCFC1R1, PRR32, EPOP, TTLL12, GHR, RHOB, SERPINB8, DAPL1, CLP1, COQ8A, ATP6V1B2, CNBP, DDB2, TGFBI, EDN2, GADD45B, MX2, SASH1, DMD, SEPSECS, LHFPL2, SLC5A1, GABPB2, SKIDA1, EMG1, HDAC9, RPAIN, CXCL11, POLR3G, ACSS1, ACOT9, NEBL, BZW2, EPHB4, FXR1, PRRC2C, CSE1L, SET, LTB4R, TXNDC16, ADM, TIMP2, MST1, GRTP1, PIK3IP1, ELP2, MRPS12, CYP4B1, PWP1, CYP39A1, RPS18, UTP14A, IL13RA2, GTPBP4, TOMM40, ZNF428, LYST, RPL28, DEPDC7, TNFRSF12A, LARP1, AKR1A1, PLXDC2, DSTYK, PAICS, SAMD9, TRAM2, ABCG1, TACC1, EEF1A1, POLR1C, RNF123, ARL4C, RNF152, ABCA1, ORC5, BCL10, POGK, TBC1D16, APPL2, YARS1, FBXO8, CISD1, MX1, SDR16C5, TFDP2, GART, KCNK1, CNOT8, MMADHC, TRAPPC6A, HGH1, SERPINB4, CCT6A, MED8, CEBPD, GRWD1, TMEM107, SRPRB, REXO4, KRT80, CLMB, SFXN1, BDKRB2, ZNF446, BNIPL, GLRX3, DDX60L, TOB2, NUCLEOLIN, TENT5A, DDX5, CCND2, TEX10, FOXD1, SLC29A3, EIF6, SLC2A1, MLX, TMEM80, DDX56, ACOT4, CCNA2, SLC7A7, ABCE1, RCBTB2, RAI14, EARS2, TKFC, RRP7A, BLOC1S5, PDK2, CYB5D2, BTN3A3, SLC35C1, MVD, UCHL5, RPS6KA5, HSPA8, TDG, LOC102724197, HS3ST1, TRIM22, GSDME, SRP72, SMTN, AMD1, IL36RN, PRKAG2, EGFR, GSR, GALM, TMEM237, USP53, ARMC6, BCL6, SWAP70, PFAS, PRDX3, C1R, MRPS30, DEPP1, EXOC3, PHRF1, AGPAT5, EFCAB7, BOLA3, MAP6D1, DDX60, PLLP, LAMP2, TNFRSF6B, FLNB, SHC1, RBM4B, STAT2, ARL14, DYNLRB2, FSCN1, AMMECR1, ALAS1, ATIC, NAB2, FBXL20, TMEM116, E2F5, CSTF2, COMMD3, CLDN1, MOXD1, DNER, LETM1, C1orf174, PILRB, DLL1, FBXO5, RIOX2, DDX51, XBP1, NOC3L, TCEAL9, ZHX1, PDE12, GSE1, MED28, ARHGAP24, ARL6IP5, FAM149B1, HILPDA, ZC3H12C, RETREG1, XPC, BMP2K, CASP9, PPP4R4, C14orf93, TNFAIP6, ZSWIM1, ZNF75D, TFB2M, NUP85, REC8, TMEM254, RFC3, TATDN2, ZNF488, SLC15A3, NXN, WFDC5, PAPLN, SEC23IP, KLHL24, PIK3CD, COL1A1, FAM167A, CAPRIN2, FAT1, PI3, YWHAB, CMKLR2, TUBA1B, CREBRF, SPRY4, RCOR3, MATN2, PHF3, PRRX2, PMAIP1, FAM170B, AAMDC, LRP8, METTL1, SHROOM3, HMMR, LYPLAL1, LBR, ARHGAP27, SOAT1, NEURL3, HINT3, IFRD2, DNAL4, HAUS4, MMP7, AASDHPPT, EIF4A1, MBP, PLAAT4, SPACA6, RNF103, SCPEP1, NT5C2, HIF1A, GOT1, ENKD1, HEATR3, RASSF1, CCNDBP1, YTHDF1, UBE2L6, CYB561, CNNM3, LSG1, ARHGEF5, PLXNA1, TIMCC, ENTPD6, SNRNP40, NOP53, FASTKD3, CRLF3, MTHFD2, S100A16, ABCF2, APEX2, PRKCH, CRIPT, MLEC, WDR55, GLIPR2, POLR1E, DCUN1D3, TENT5B, PLCG2, CERS2, PUS7, CDR2, WTAP, DOCK9, PDGFRL, TNFRSF10A, GRHPR, PLEC, MOSMO, AMY1A, BCKDHB, HSPA12A, OTUD6B, AMOT, IFI44L, CTH, PSMB9, IWS1, STARD5, SHISAL1, KCTD11, ETV5, HSPA5, OIP5, GCNT2, BBOX1, FASTKD2, SOD2, SEH1L, THBS2, TMEM243, IL36G, ANKRD22, BCKDHA, HACD2, FILIP1L, KLHL42, AADAT, RAB3IP, IFI27L1, GSTZ1, PPRC1, PHB1, MTSS1, PTRH2, DEGS1, TXNIP, TRANK1, NAV1, ZBED5, TUBB2A, OSBPL10, SPRR2G, CHRNA5, LGALS3, IGBP1, SUGP2, DKC1, ZSCAN18, AADACL2, LMO4, EPO, ETV2, BEX4, MAP3K8, PPFIA1, CYB5R2, NR4A2, DBP, ARHGEF16, HSD17B11, ISCU, KCNS1, ATM, IL33, ATXN3, CHORDC1, RAB26, FAM156B, DIMT1, GNL2, SOWAHC, SLC25A28, HBP1, SAMD9L, FKBP4, CBR3, SLC25A15, SLBP, PLSCR4, RWDD2A, STMN1, KAT2B, SMYD4, ELP4, PLEKHA4, BRI3BP, H2AC6, SLC25A3, NCK1, RSPH3, GNL3, APOBEC3B, DNASE2, SNX8, MCM3, CBLN3, DHDH, FGD2, SCHIP1, NT5C3A, SLC2A6, DCTPP1, RPL22, RAPGEFL1, TMEM50A, HEG1, BCAP29, IL11RA, MAT2A, ASCL2, NOP2, SPRR2E, NMU, UBE2H, SLC38A2, ERI1, FAM3C, PEX2, ELOVL1, ST3GAL5, COXFA4L3, CPNE8, PSPH, MMP28, MICU1, SERPINH1, PLAGL2, MXD1, ALDH2, N4BP2L2, LGALS9B, E2F2, NR1D2, WFDC2, ETV7, CRADD, MKRN1, PDCD1LG2, MALL, POF1B, MIMS2, REL, KIF13B, SNCA, RAB32, CAD, PTTG1, SLC31A2, PINX1, MYO10, TTL, AIRIM, GMEB2, UGT1A6, RAC2, HMGB2, EIF4G3, LPAR1, ETF1, S100A8, CA2, UBR5, KLF5, FEN1, TESK2, PARP9, CXCL10, ASS1, NOPCHAP1, SLC6A8, BCCIP, DHRS3, COPG1, RNASE4, PDCD2L, CIRBP, DHX30, SRC, TANK, JAG1, KYNU, AUNIP, MACIR, TOMM40L, STAMBP, AP1G1, DUSP16, FUNDC1, SACK1C, SELENOS, LRWD1, DLK2, LYAR, TNFAIP8, ILKAP, AEN, SLC2A3, TUBG1, TCP11L1, PILRA, PHF5A, PTAFR, RNF181, PLEKHO2, CORO2A, ID3, TRMT61A, KLF9, FOS, VAV3, PDSS1, SMARCA2, IGFL1, ZNF296, CDKN2C, TDRD7, KDELR2, ACTB, PDCD4, OGA, STING1, CAPN3, LMO1, PRKAB2, IRF9, DHRS9, ALDH7A1, RFTN1, SLC36A1, CITED2, TMEM185A, WIPI2, RNF43, S100P, SIRT4, AKIRIN2, HOXC6, ATP1B3, IDH3A, TRIP13, SACK1A, TRAK1, GOLGA3, FAM107B, ASAP1, CYP26B1, VSNL1, SLC27A1, EIF3B, EIF3M, RPN1, ABI1, TCEAL4, IL24, GOLGB1, PRDM10, IRS2, TUBB, WDR91, SERTAD2, NCOA3, STARD13, TLR10, IFIT3, C1orf53, CMTM7, ANKRA2, TMEM171, OVOL2, TMC7, ZNHIT6, KBTBD8, SLC8B1, EPSTI1, GAR1, SERPINB10, KIAA0040, SEC61A1, PDXP, SLC25A20, NT5E, GSTT1, HIGD2A, CCAR2, MANBA, MVK, RHPN2, CCDC34, IGFBP3, STK39, S100A2, PPARA, ADORA2B, PLEKHG6, MAK16, STX6, BBS2, DCAF7, BCAR3, SQSTM1, PRRT3, SEC23B, TNFAIP1, PTK2, PEX11G, UAP1, ASPHD2, HPS5, LETMD1, MXD4, ACKR3, WBP1L, ACP6, PDPN, MGLL, TOM1, UBB, HPGD, RPL6, SLC25A42, LYPD6B, NREP, UCK2, CDKN1C, UTP11, TRIM61, CDC25C, SCAF4, ID2, NECAB1, RBM47, WDR36, TRAF1, ECM2, MSRB1, DHX29, NIPAL4, CALCOCO1, CTNNBIP1, SLC25A19, LXN, SIRT5, MYCN, NBPF15, CENPO, RERE, RB1CC1, PPCS, ALDH3A1, CLIP4, WNT4, SLC35E3, MRPS5, ARHGEF2, ZNF485, SPSB1, LMBRD1, IL1A, AMPD3, PCK2, TLR3, SLU7, ANKRD12, CYBRD1, SLC16A3, FARSA, RNF7, FAM25A, ERBB3, EMC3, CNDP2, LGMN, RABEPK, VANGL2, COX20, SLC43A3, SLC5A3, DUT, DUSP1, EML2, GATA3, MEX3D, SLC40A1, RNF141, TXLNG, LDHA, TCF3, NOL7, ITPKB, SELENOP, ARL17B, DCAF11, SH2D4A, SF3B3, FAM25G, ACAT2, ZNRD2, NCBP2, CCNK, TPM3, CIAO2A, CHMP1B, STAMBPL1, CCNG1, ATP9A, OARD1, SDF2L1, TLCD3A, PALMD, CPEB2, TANGO6, MAPKAPK5, NOB1, BYSL, DENND2B, KCNJ5, LAP3, HYOU1, SERINC1, PIGP, CPEB3, CORO1C, PIGC, ITGA2, WDR19, PNISR, IRX4, MAP3K7CL, PHF11, IGSF8, EFS, PKD2, SLC20A1, BMP2, ARL6IP6, TPST1, AKR1C2, PA2G4, TRIM41, IRS1, CCND3, DICER1, NAMPT, CHUK, TMEM59, MRTO4, ENTR1, RSL1D1, ZBTB5, PLPP6, ANTXR2, CLCC1, MFSD6, ATP2B1, ADCK1, ZNF143, MON1A, IFIT5, NBEAL2, SP110, HSD17B7, PANX1, CEP70, EGR1, TIMM22, TMT1A, DCBLD2, AJUBA, PLA2G3, PRPSAP2, FKBP5, AGR2, CDC42EP4, C10orf67, PAGR1, ZNF142, NOD2, FRYL, MRPS23, STAT4, MSI2, HOMER3, CREB5, SSTR2, TP53AIP1, ASAP3, LAMA5, SLC47A2, KNSTRN, PHF21A, TNF, CLIC3, CCNC, TGM2, LTB, PLEKHF2, EPHA2, MTFR2, CD276, MRM2, IFIT1, TBC1D15, CNN2, DAB2, EGFL6, ECE2, EDEM1, HK2, WIPI1, SESN3, ST6GALNAC2, BNC1, KRT75, UBE3C, SLC16A9, DDX21, CYSTM1, TNS3, ARMH4, KPNA3, PEX13, TLR6, SEC22C, TEF, VAMP4, RALGDS, HES5, IFI6, EPN3, TWSG1, KIF22, DPH3, RPF2, CTNS, ASB3, XG, PRPF4, VCL, TLE4, PAIP2, POLR3K, SEMA4B, PATE2, OSBPL3, NRIP1, MST1R, AFG2B, N4BP2, ZNF35, PLA2G7, CYTH2, GABARAPL1, TBC1D2, MLKL, VPS13D, MANF, TIGAR, GRPEL1, EFHD2, RPS29, DYNLL1, CLPX, CRMP1, PGAM5, NXT1, HSP90AA1, VHL, HAS3, PCGF6, SNRK, FABP5, H2AC18, DNAJA3, C1orf198, IER2, CRISPLD2, PPP1R15A, CACYBP, HSD17B12, TRMT1L, CHD1L, SEC14L2, ACLY, WBP2, TMEM200A, COA7, GJB2, APOLD1, BCL11B, STX2, NFKBIA, MMP10, ERCC1, HSPA2, DCUN1D5, B3GALT4, ADCY3, GCN1, CYP4F22, TSC22D2, LZTFL1, NSG1, CD44, ITGA5, CLK3, RAB11FIP4, ASPSCR1, DLG5, BCL11A, F2RL1, ZNF512, STAT1, TBC1D8, BCL2L13, ERMAP, AHCTF1, IMP4, UTP4, TP53INP1, CDC37, RND3, ANG, TENM4, PINK1, KIAA0513, ELOVL6, DDX18, PSG4, VEGFA, RDH13, PSME1, DET1, GEMIN5, DHDDS, TSSC4, PNO1, DSC2, SVBP, ELF4, ITGB4, POLRMT, GOSR2, RRP1B, SLC9A1, ATAD3A, ETFRF1, ANKMY2, ARCN1, MTUS1, TIMM8A, SLC52A2, CLTRN, BORCS7, LIMK2, MT1A, TACC2, WDR74, CNOT6L, H2AC25, ZNF223, CDC42EP5, AOPEP, FBLN2, MOB3A, PRMT2IP, NAT10, RAN, GBE1, ADHFE1, RAB2B, POP1, SHB, DAPP1, SEPHS1, RDH12, TGFA, METTL13, GAS2L1, ZNF697, MRGBP, NIPA2, CSNK1E, TMX2, ATP6V1H, EHD1, FASN, RBM43, GAREM1, TRIM47, ALDH1B1, UGT2B7, EHBP1L1, F3, SMIM14, CEP68, MICAL2, DUSP4, CSAD, DCLRE1C, LARP4B, MMAA, PCMTD2, RHBDF2, RSAD2, AKR1B10, SH2D3C, CTDSPL, LSM12, FZD2, CEP44, PRXL2B, WLS, TOR3A, PPOX, NME1, FOSL1, CDC42, HK1, NIP7, PTGES2, CSF2, ANO1, ODF2, USP30, TMEM158, CDV3, HBEGF, SLC35G1, GSTM1, ATF3, SDC1, IVL, PIP4K2B, UST, TNC, MAP2K3, IL1B, SLC46A3, RASAL2, SERTAD3, SFRP1, NUDT18, SVIL, HNRNPD, KPNA4, NTSR1, GTF2A2, IL27RA, PNRC1, BRD8, SERP1, ODC1, TRIM6, SIK1, ZNF589, ILF2, ZNF362, SMAGP, TFRC, HAGH, NFIX, SLC29A1, GALNT5, CMTR2, TFPI, PIGV, TSEN2, CABYR, CLDND1, SURF2, EFNA1, PIGW, NDUFAF3, TBL2, CMTR1, GEMIN4, SPATS2L, HABP4, PPP3R1, TCERG1, CYB561A3, MSN, IFIT2, IRF6, KIF20A, ZNF593, ARF4, RNF39, FJX1, PAMR1, KRT19, DFFA, DUSP10, DUSP5, NOL6, RNF8, NUAK2, RNF144B, IFNK, RAP1GAP2, BASP1, FAABTP, ZP3, DCN, TMEM97, FRAT2, ZSCAN31, PUF60, OGFOD1, QPCT, WDR1, CCNE1, KDELR3, C1S, SYT14, ZC3HAV1, CYP1A1, HLA-DMA, COLGALT1, DDX31, BEX1, FGFBP1, MRE11, CCN1, CYP4F12, NINJ1, MAP4K5, ABHD4, PLA2G4E, HYAL1, GALT, RCL1, MPHOSPH10, PAK2, CNN3, DRAP1, NUP35, COL4A1, FASTKD4, CCDC86, DNAJB9, LRRFIP2, DBNL, CEP290, RDH11, MPRIP, IP6K2, GABRE, ULK1, PICALM, SRPX, DAAM1, TRIB2, AZIN1, DHX37, QTRT2, RPL13, SFMBT1, KRT34, PRMT5, OCEL1, NEFM, PRELID3A, LEP, TPRA1, GSTM2, IL4R, BACH2, LDLR, AXL, TRIM38, GNPDA1, RUFY1, PAK1IP1, FBXL6, CDKL3, XDH, RILPL1, EIF3J, VIPR1, SRSF7, PHLDA2, GPX2, TOR4A, MAP1LC3A, C1RL, OSER1, SGK1, ATP6V1E1, STON1, CHD7, SYNJ2, CDK19, RIOK3, PARD6G, SLC2A11, CHAMP1, PRNP, LAMP3, WNT10A, UCHL3, SH3KBP1, CRB3, ARRDC4, HES2, CGNL1, RNASEH1, CAPN15, ADD3, POM121C, CAMK1G, SLIRP, CDRT4, PDZD2, STOM, CXCL9, BOP1, MT2A, ISG15, HOPX, NPAS1, CEP57, SPOCK1, RAP1GDS1, DLX3, ARHGAP25, PGRMC2, PPIL1, GUCD1, ALG3, BCAR1, IFNLR1, HMGN2, FBXO32, C11orf52, NAV2, PDE6D, NRG1, LARS1, FAM216A, TM4SF19, LMO2, ADSL, ZNF18, LRRC8C, GLRX, HMBS, SCARA3, TMEM187, CCDC102A, CLIC4, VGLL3, SUSD6, PMEPA1, HNRNPAB, IGFBP7, CAMLG, IMPA2, PLSCR1, PCMTD1, MMP9, ALPK1, MAP2K5, ARID5B, C1orf116, SYPL1, POLR3E, HS3ST2, TMEM201, CLIC1, YTHDC1, GPX8, CDK5R1, VAMP1, XAF1, SACS, PFKP, OTUD1, GGT6, AMY1B, TIGD5, TMEM140, SMIM19, TPRG1L, CTBP2, GRHL3, NEDD9, HTATIP2, MRPS6, SERPINB3, PELP1, ZNF544, BCL2L1, RANBP1, ETV4, CYB5B, CYCS, ANXA2, ACSS2, MCEE, PHAX, CRTAP, RNF4, NOP16, FEZ1, PMM2, FAM25C, GMPR2, VDAC1, WEE1, TUBA1C, KCNH3, C1orf74, ARF1, PDZD8, ARMCX1, MALT1, SH2D5, GTF2IRD2B, RPUSD2, RRM2, PGF, CTSK, LRRC69, MYL12A, RFX2, CENPP, NELFE, MTRF1, GSKIP, CCDC90B, ARID4A, VCPKMT, MRM1, RARA, URB2, NRP1, PDE4B, BAZ2B, AKR1C3, BTBD8, MREG, HERPUD1, PRPF3, S100A9, KDM3A, ERRFI1, PSME3, CDC25A, CCDC112, AKR1C4, IL15, E2F4, SELENBP1, RAPH1, MAPKAPK3, UBA5, OLR1, PHLDB2, ZNHIT3, BLCAP, TTC13, NMI, RRP1, ITGB8, SCAF8, SUSD1, TSHZ2, NUSAP1, NABP1, EXOSC9, CCT2, OAS2, TCEA2, SLC3A2, ATOSA, GPSM1, NDUFAF4, GNA15, DNAJC5, RAPGEF6, MYLK, MXD3, ARHGAP31, FOXE1, NMT1, SH2B3, DUSP7, FHOD1, TFIP11, MARS2, BAIAP2L2, MID1, LAMB3, IFI35, RAB40C, CAPN2, ZNF557, IER5, PHLPP2, CYP27B1, CLASP1, GRK5, DPH7, MMP15, SPC24, EEF1E1, SNX13, SPRR2F, ZPR1, OSCP1, NOXO1, ABLIM2, CEP19, ATL1, BTN3A1, ZNF608, ARRDC3, CCL5, MCOLN3, TMEM204, ZNF696, SPON2, COQ5, MAPK10, MRPL3, TIMM23, EPHX3, MAP1LC3B, SOX4, NCS1, HOXA2, MFSD2A, SOX9, SLC25A37, FERMT1, CBFA2T2, DTWD2, PIGX, TCEAL3, MN1, NDRG1, MGST2, TOR1B, ACVR1B, SPTLC1, ATAD3B, PLA2G10, TFAP2C, SOX6, P2RY2, ANKRD10, ENC1, TFB1M, DENND2C, PLEKHA6, NAV3, IGSF3, TOR1AIP1, GLMP, LURAP1L, SUMF1, CDK7, TNFRSF21, EIF2B2, DBN1, CD86, HMGCL, KREMEN2, RTN4, CCDC24, WDR43, POLR2D, FOSL2, INPP4B, JMJD6, IFT43, IL22RA1, KHDRBS3, NFKBIZ, PLAUR, FIGNL1, SPECC1, USPL1, NUP153, SH3RF2, PTDSS1, SRPRA, TMEM42, RAPGEF5, FADD, EXOSC4, CRBN, FBXW7, IL1RN, SPMAP1, TUT7, DHX58, TUBB6, GSTO2, SPPL2A, VASN, BTG1, ADGRG6, SCG5, MSRB2, USP18, TTC32, IFIH1, RGL1, PRDM1, RFX5, PFKFB3, C12orf76, EMC8, B2M, IFFO2, ITGA3, LPXN, ASAP2, POLR2C, SPAG1, WDR77, NUPR1, BMP4, PITPNC1, SYNCRIP, GOPC, BOLA2, KCTD15, ABHD11, TTC4, ARL2BP, LEO1, NR2F2, C21orf91, ELF3, ACOT7, IRF7, MND1, DHTKD1, CCT3, CDKN2A, HNRNPR, PUM3, DHX15, CHCHD4, SESN1, SRSF2, CCND1, ABHD5, SLC7A2, TNFSF10, RPE, NT5DC3, NOLC1, PTGR1, SMCO4, DNASE1L2, GPR37L1, ADAM8, NMRK1, OAS1, GSPT1, YPEL3, PRMT6, NOP14, RALB, CIRSR, EXOC4, GPRC5C, GON4L, TCP11L2, CDC123, PCLAF, PDLIM1, GPN1, CSNK2A2, RIPOR3, RPP40, HEMK2, PTGES, LPAR6, STEAP1, HPCAL1, PSEN2, DUSP6, NR3C1, CYP1A2, NUP93, MAU2, GPR137, TRMT1, IL23A, SAT2, MYLIP, ANXA1, DDX39A, LTV1, IQCB1, UPP1, RTP4, CYP1B1, WDR46, PLGRKT, AVPI1, TMEM230, KITLG, HSF2BP, RIPK4, CD55, CCNB2, GPATCH2L, ITFG1, ANKRD9, SLC25A25, EIF4G1, MAT2B, D2HGDH, RFX1, NOA1, CAMTA1, JPH1, TTPAL, RIOK2, UHRF1, NOP58, CPA4, OLFML2A, CHERP, SERTAD4, NLRP2, PAK6, RMI2, TMEM245, UQCC4, TCEAL1, HSPB3, SPRY1, RXRA, CPXM1, HMGCS1, GMPS, PMM1, CTSV, NCCRP1, SRM, PTGS2, FOXN3, RHBDL2, POLR1F, ZNFX1, LSS, CYYR1, PTPRZ1, CS, NTPCR, CCT8, LUM, ECI1, DNAJB4, SLC9A9, TCEA3, RGMA, DENND4A, FAM86B1, SLC52A1, PRMT3, SSBP3, PSMD6, SPRED1, TUBA4A, CCL2, RAB8A, TRPV4, UBL4A, TRIM5, NOP56, ARPC5L, SURF6, HSPA9, INO80C, CCNG2, LYPD5, GALE, SLC49A4, PLPP1, PML, OPN3, FLRT2, IL1R2, LARP6, CLEC2B, IARS1, ZNF277, CBLC, CITED4, ME2, BSCL2, ZBTB22, NOL11, LAMA3, SERPINF1, OGG1, HTRA1, PSMC3IP, VRK3, ANAPC1, INTU, SACK1F, TMEM177, HSPD1, H1-0, LYSET, TTYH3, RIN2, KRT6C, CCDC28A, CILK1, MARCKSL1, ACYP2, CDCP1, DNAJB2, PPAN, XPO6, IRF1, DPAGT1, LTBR, SULT2B1, EMP1, NAA15, CORO1A, FAAP100, SLCO3A1, NCR3LG1, TSC22D3, ZNF688, ETS2, FAR1, WDR12, ACSF2, CXCL8, CYP2S1, TGFBR2, CXXC5, LRRC75B, NTMT1, NR2F6, DUS3L, CSRP1, PYGB, NCOA7, FAM156A, E2F6, PARP14, CDCA8, DLX5, ATRN, EPHB3, FANCE, PPAT, STX1A, USP10, ALDH6A1, RRS1, SOCS4, ARRDC2, RRBP1, STK16, GPX4, INTS13, TPD52L2, ANAPC7, MCM10, MTMR10, SRSF9, VEGFC, KLHDC3, CKB, CRY2, MT1F, RNPS1, THBS1, PIM1, TMEM91, BCL3, H2BC5, PTK2B, ADAM19, RPP25L, CDC42EP3, RAB30, RORA, MIDEAS, ELL3, EXOSC2, ZBED4, KMO, S1PR3, CXCL1, ACTG1, AHSA1, KRIT1, PTHLH, PRDM8, TMEM132A, NET1, COA5, NCEH1, SH3TC1, MAP2, TUBA1A, MCCC1, RBM12, ABCC3, WWC1, PLAC8, PDLIM4, PRCP, EDC3, MBNL2, GSTA4, ZFP90, GOLPH3L, ZNRF3, WNT10B, CKAP2L, SSBP2, PPP1R13B, MUC15, RGMB, ATP13A2, UBL7, TMEM70, NUB1, YRDC, ZC3H10, PPP2R2B, CCNYL1, MRPL17, BEX3, MARCKS, RUNX1, MYH9, IFTAP, YIPF3, CHMP5, MEGF9, ZNF490, HNRNPF, AARSD1, MUS81, GJB6, CHST2, RAB9A, BBS1, ACSL1, PELI1, ALYREF, RNF135, PITPNB, WDR4, TUBGCP4, SMPDL3A, STK10, PSMD12, FMO4, OASL, ATG14, EBNA1BP2, HERC5, ATG101, RCAN1, SERPINB2, TTC23, TTC19, MIMS1, SCYL3, COBL, UBASH3B, HMGB3, CAPNS2, WDSUB1, HSCB, SON, SPRED2, PRODH, NOP10, MOB3C, PAN3, ABHD12, AP1B1, SPRR2A, C5orf15, OAT, PIR, PELO

Column: oncotarget-07-47777-s003.xls-Foglio1-Symbol
Caption: control allowed the generation of Supplementary Table S1 with total 772 dysregulated transcripts, and **Supplementary Table S2**
Genes (97): SOCS1, IL11RA, GPHRB, IGFBP5, SPRR2A, EFS, TNFAIP3, ZNF362, DEPP1, GADD45A, RIGI, IL1R2, CXCL10, BCL3, XAF1, SFXN1, RIPK3, SLC2A11, C1QTNF1, MMP9, NGF, MT2A, NOTO, LMO4, ID3, PI3, SERPINB2, SYBU, IL36G, OTUD1, TAP1, IL7R, CXCL8, TNIP1, ADH7, EPHX3, TRAF1, LTB, DRAM1, SPTLC3, MMP10, SLC2A6, EIF2S2, TNFAIP2, MT1A, RNF19B, ATF3, SPRR2E, DUSP10, NFKBIA, SOD2, CA2, TNFSF10, CDC42, SMPDL3A, RELB, PLAUR, PRDM1, CD83, DUSP5, IRAK2, AKR1C4, SGPP2, ALOX15B, IL1B, IL1RN, SHISA2, GLIPR2, KDELR3, GOLGA7B, MTSS1, IFIT3, SPRR2D, IL1A, CCL20, BID, CCL27, MIPEP, HCAR3, ENOSF1, IGFL1, TMEM117, KYNU, ACKR3, ASCL2, CSF2, VIPR1, TPST1, VAV3, P3H2, HCAR2, SDC4, SERPINB1, CBR1, STAT5A, VEGFC, OLR1
